Paper: PMC10538357
Source: Rummagene, which extracts columns of genes from supplementary tables. Genes are given as human symbols even where the study used another organism, and not in the table's order.

Column: v1.xml-Table_1-Antibody
Genes (29): CD81, CD163, IL3RA, CD34, CLEC9A, CD1C, CADM1, AXL, CLEC4C, BTLA, CD14, FCAR, TCF4, KIT, CD2, FLT3, CX3CR1, CSF1R, IRF8, FCGR3B, NCR1, SEMA4D, THBD, CSF2RA, IL7R, CD5, CCR7, C5AR1, CD33
